Paper: PMC7845923
Gene lists read by software from the paper's tables and supplementary files (Rummagene). Names were converted to human gene symbols, whatever the organism studied; row order is not kept.

Column: JCB_202009079_TableS4.xlsx-Sheet1-Gene
Caption: next performed a comprehensive analysis of proteins recruited to NPM1-induced granules using mass spectrometry (**Table S4**)  shows protein composition of NPM1-induced lysate granules formed by increasing the NPM1 concentration of U2OS cell lysate from one 10-cm plate by 15 μM  Click here for additional data file
Genes (1114): ABCD3, ABCF1, ABCF2, ABHD12, ABI1, ABLIM1, ABRAXAS1, ACOX1, ACSL3, ACSL4, ACTA2, ACTL6A, ACTL6B, ACTR3, ADAM9, ADAR, ADD1, AFDN, AFF4, AFG3L2, AGK, AHNAK, AHNAK2, AIFM1, AK4, ALDH1B1, ALDH3A2, ALKBH5, ALYREF, ANAPC7, ANLN, ANP32B, ANXA5, AP1B1, AP2A1, AP2A2, AP2B1, AP2M1, APEX1, API5, APOBEC3C, ARF4, ARF5, ARGLU1, ARHGDIA, ARHGEF2, ARHGEF40, ARID4A, ARL6IP4, ARPC2, ARVCF, ASPH, ATAD3A, ATAD3B, ATP1B1, AUH, BAG2, BAIAP2, BAIAP2L1, BAZ1B, BCAS2, BCLAF1, BMS1, BOP1, BRI3BP, BRIX1, BTAF1, BTBD8, BTF3, BUB3, BUD13, BUD31, BYSL, BZW2, C11orf98, C1orf35, C8orf33, CACYBP, CALD1, CALM1, CALR, CAMK2A, CAMK2B, CAMK2D, CAMK2G, CAMSAP2, CAPN5, CAPRIN1, CASKIN1, CAST, CAVIN1, CAVIN2, CBX8, CC2D1A, CCAR2, CCDC102A, CCDC124, CCDC137, CCDC47, CCDC59, CCDC86, CCDC9B, CCN1, CCNB1, CCNK, CD2BP2, CDC20, CDC40, CDC42, CDC42EP1, CDC42EP4, CDC5L, CDK1, CDK12, CDK5RAP3, CDK9, CDKAL1, CDKN2AIP, CEBPZ, CEMIP2, CEP170, CEP170B, CEP290, CHD7, CHLSN, CHTF18, CHTOP, CIRBP, CIT, CKAP5, CKMT1A, CLASP1, CLASP2, CLINT1, CLPB, CLPTM1L, CLPX, CMAS, CMTR1, CNBP, CNN1, CNP, COBL, COIL, COL12A1, COL1A1, COPA, COPB2, COQ8B, CORO1B, CORO1C, COXFA4, CPNE3, CPNE8, CPSF6, CPSF7, CREBBP, CRYAB, CS, CSNK1D, CSNK1E, CSNK2A1, CSRP1, CSRP2, CTNNBL1, CTNND1, CTSZ, CUL1, CUL3, CUL4A, CUTC, CWC27, CWF19L1, CYC1, CYFIP1, CYFIP2, DAPK3, DARS2, DBN1, DBNL, DBR1, DDAH2, DDB1, DDOST, DDRGK1, DDX1, DDX10, DDX17, DDX18, DDX21, DDX23, DDX24, DDX27, DDX28, DDX39A, DDX39B, DDX3X, DDX4, DDX41, DDX43, DDX46, DDX47, DDX49, DDX5, DDX50, DDX51, DDX52, DDX54, DDX55, DDX56, DDX6, DECR1, DEK, DENR, DGAT1, DHCR24, DHCR7, DHRS2, DHX15, DHX16, DHX29, DHX30, DHX33, DHX36, DHX38, DHX9, DIMT1, DKC1, DLG1, DLG5, DNAJA1, DNAJA2, DNAJA3, DNAJB12, DNAJB4, DNAJC1, DNAJC10, DNAJC13, DNAJC2, DNAJC21, DNAJC3, DNAJC8, DNAJC9, DNMT1, DNTTIP2, DPM1, DRG1, DST, DTD1, DTX3L, DTYMK, DUT, DYNC1I2, EBNA1BP2, ECH1, ECI2, EDC3, EDF1, EDIL3, EEF1A1, EEF1A2, EEFSEC, EFTUD2, EHD2, EHD4, EIF1AX, EIF2A, EIF2AK2, EIF2D, EIF2S1, EIF2S2, EIF2S3, EIF3F, EIF4A3, EIF4B, EIF4E, EIF4G1, EIF4G2, EIF4H, EIF5, EIF5A, EIF5B, ELOA, ELOVL1, EMC1, EMC2, EMC7, EMD, EME1, EMG1, EML3, EML4, EMSY, ENC1, EP300, EP400, ERAL1, ERC1, ERCC2, ERCC3, ERH, ERLIN1, ERLIN2, ESCO2, ESF1, ETF1, EWSR1, EXOC4, EXOC5, EXOC7, EXOSC1, EXOSC10, EXOSC2, EXOSC4, EXOSC6, EXOSC7, EXOSC8, EXOSC9, EZHIP, EZR, FADS2, FAF2, FAM111A, FAM50A, FARSA, FARSB, FASTKD5, FBL, FBXL18, FDXR, FEN1, FERMT2, FKBP3, FLOT1, FMR1, FNBP4, FNDC3B, FOXK1, FRG1, FRMD6, FRMPD3, FSD1, FSIP2, FTSJ3, FUBP1, FUS, FUT8, FXR1, FXR2, G3BP1, G3BP2, GAR1, GCN1, GEMIN5, GGCX, GIGYF2, GLIPR2, GLUD1, GLYR1, GNB4, GNL3, GNL3L, GOLT1B, GPATCH4, GPI, GPKOW, GPX8, GRB10, GRK6, GRSF1, GRWD1, GSK3B, GTF2F1, GTF2F2, GTF2H1, GTF2H3, GTF2H4, GTPBP2, GTPBP4, GUF1, H1-0, H1-1, H1-10, H1-2, H1-4, H2AC11, H2AC21, H2AX, H2AZ2, H2BC3, H3C1, H4C1, HACD3, HADHA, HARS1, HDAC3, HDLBP, HLA-B, HLTF, HMGA1, HMGB1, HMGB2, HMGB3, HMGN1, HMGN2, HMMR, HNRNPA0, HNRNPA1, HNRNPA3, HNRNPAB, HNRNPD, HNRNPF, HNRNPH1, HNRNPK, HNRNPL, HNRNPLL, HNRNPM, HNRNPU, HNRNPUL1, HP1BP3, HS2ST1, HSD17B11, HSD17B12, HSD17B4, HSPA14, IFI16, IGF2BP2, IK, ILF2, ILK, IMPDH1, IMPDH2, INTS12, INTS3, INTS7, IQGAP1, IQGAP3, IRS1, IST1, KCND1, KCTD14, KHDRBS1, KIF18A, KIF23, KIF2A, KIF2C, KIF4A, KIF4B, KIF5A, KIF5C, KIFC1, KIN, KLC2, KLHDC4, KNOP1, KPNA2, KRI1, KTN1, LACTB, LAMB3, LANCL2, LARGE1, LARP7, LBR, LIG3, LIMA1, LLPH, LMF2, LPCAT1, LRRC47, LRRC59, LSM14B, LTN1, LUC7L, LUC7L2, LUC7L3, LUZP1, LYAR, MACF1, MAD1L1, MAGEA4, MAGEB2, MAGEC3, MAGED1, MAGED2, MAGT1, MANF, MAP4, MAP7D1, MAPKAP1, MARCKSL1, MARK2, MATR3, MCM5, MCTS1, MDC1, MECP2, MED1, MED12, MED13, MED13L, MED23, MED31, MELK, MEPCE, METAP1, METAP2, METTL3, MFAP1, MICU1, MICU2, MIDEAS, MISP, MKI67, MOGS, MOV10, MPHOSPH6, MPP7, MPRIP, MRM3, MRPL11, MRPL12, MRPL14, MRPL46, MRPL53, MRPL54, MRPS11, MRPS15, MRPS2, MRPS23, MRPS25, MRPS27, MRPS7, MRTO4, MSH6, MSN, MTA2, MTCH2, MTDH, MTHFD1, MTM1, MTMR1, MTPAP, MTREX, MUS81, MVP, MYBBP1A, MYCBP2, MYEF2, MYH1, MYH10, MYH13, MYH2, MYL12A, MYO18B, MYO1B, MYO1C, MYO1D, MYO1E, MYO5A, MYO6, MYOF, NAP1L1, NAP1L4, NARS1, NAT10, NAV1, NCAPD3, NCAPG, NCAPG2, NCKAP1, NDC80, NEDD1, NELFA, NELFCD, NELFE, NEMF, NEXN, NF1, NFIC, NFXL1, NGDN, NHP2, NIFK, NMNAT1, NMT1, NMT2, NOA1, NOC2L, NOC3L, NOC4L, NOL6, NOL8, NOLC1, NOM1, NONO, NOP14, NOP2, NOP53, NOP56, NOP58, NOP9, NOSIP, NPM1, NSD2, NSMCE3, NSRP1, NSUN5, NUCKS1, NUCLEOLIN, NUDT21, NUF2, NUFIP2, NUMA1, NUMB, NUMBL, NUSAP1, NXF1, OARD1, OAT, OCIAD2, OPTN, ORC2, ORC5, OSBPL10, OSBPL3, P3H1, PA2G4, PACSIN3, PAK1IP1, PAK4, PALLD, PARD3, PARP1, PARP2, PARP9, PARS2, PAWR, PCNP, PDAP1, PDCD11, PDIA5, PDLIM7, PDS5A, PDS5B, PELO, PES1, PFKP, PGAM1, PGAM5, PGRMC2, PHB1, PHF10, PHF3, PHF5A, PHF6, PHLDB1, PHLDB2, PICALM, PIN4, PIP5K1A, PKP2, PLEC, PLK1, PLOD1, PLRG1, PNKP, PNPT1, POGLUT1, POLD1, POLD2, POLD3, POLDIP3, POLR1A, POLR1B, POLR1C, POLR1E, POLR1F, POLR1G, POLR2E, POLR2H, POP1, POP4, PPAN, PPFIA1, PPIB, PPIF, PPIG, PPIL2, PPIL4, PPP1R12A, PRC1, PRDX6, PREB, PRIM1, PRKDC, PRKRA, PRKRIP1, PRORP, PRP4K, PRPF19, PRPF3, PRPF31, PRPF38B, PRPF4, PRPF40A, PRPF6, PRPF8, PRRC2A, PRRC2C, PRSS3, PSIP1, PSMB1, PSPC1, PTBP1, PTGES3, PTMA, PTPN14, PTRH2, PUM3, PURA, PURB, PWP1, PWP2, PYM1, RAB1A, RAB5B, RAB5C, RAB8A, RACGAP1, RAD21, RAD50, RAF1, RAI14, RAN, RANBP1, RASA4B, RASAL2, RB1, RBM10, RBM14, RBM15, RBM25, RBM26, RBM27, RBM28, RBM3, RBM34, RBM39, RBM4B, RBMX, RBMX2, RCC1, RCC2, RDX, RECQL, REPIN1, RETSAT, RFC1, RFC2, RFC3, RFC4, RFX5, RIF1, RING1, RIOX1, RIOX2, RMP64, RNGTT, RNMT, RP9, RPA1, RPAP3, RPL10, RPL10A, RPL11, RPL12, RPL13, RPL13A, RPL14, RPL15, RPL17, RPL18, RPL18A, RPL19, RPL21, RPL22, RPL22L1, RPL23, RPL23A, RPL24, RPL26, RPL27, RPL27A, RPL28, RPL29, RPL3, RPL30, RPL31, RPL32, RPL34, RPL35, RPL35A, RPL36, RPL36A, RPL4, RPL5, RPL6, RPL7, RPL7A, RPL7L1, RPL8, RPL9, RPLP0, RPLP1, RPLP2, RPN2, RPS10, RPS11, RPS13, RPS14, RPS15, RPS15A, RPS16, RPS17, RPS18, RPS19, RPS19BP1, RPS2, RPS20, RPS23, RPS24, RPS26, RPS27, RPS3, RPS3A, RPS4X, RPS5, RPS6, RPS7, RPS8, RPS9, RRBP1, RRP1, RRP12, RRP15, RRP1B, RRP36, RRP7A, RRP8, RRP9, RRS1, RSBN1, RSBN1L, RSL1D1, RSRC2, RTCB, RTN3, RTRAF, RUVBL1, RUVBL2, S100A13, SACS, SAMD9, SAMHD1, SARNP, SARS2, SART1, SBDS, SBF1, SCAF1, SCAF11, SCARF2, SCD, SCFD1, SDAD1, SDF2L1, SEC22B, SEC24C, SEC61A1, SEC61A2, SEC62, SENP1, SEPTIN10, SEPTIN11, SEPTIN2, SEPTIN7, SEPTIN8, SEPTIN9, SERBP1, SERF2, SERPINH1, SETX, SF1, SF3B1, SF3B2, SF3B3, SFPQ, SFXN3, SGPL1, SHOC2, SHROOM3, SKIC2, SKIC3, SLAIN2, SLC16A1, SLC25A1, SLC25A10, SLC25A12, SLC25A13, SLC25A17, SLC25A3, SLC25A4, SLC25A5, SLC25A6, SLC27A1, SLC39A7, SLTM, SLX4IP, SLX9, SMARCC2, SMC1A, SMC2, SMC3, SMC4, SMC6, SMCHD1, SMG8, SMG9, SMTN, SMU1, SND1, SNIP1, SNRNP200, SNRNP27, SNRNP70, SNRPA, SNRPB, SNRPB2, SNW1, SNX8, SPAST, SPATS2, SPATS2L, SPECC1L, SPOUT1, SPTAN1, SRGAP1, SRGAP2, SRP14, SRP68, SRP72, SRP9, SRPK2, SRPRA, SRPRB, SRRM1, SRSF1, SRSF10, SRSF11, SRSF12, SRSF2, SRSF3, SRSF4, SRSF5, SRSF6, SRSF7, SRSF9, SSR3, SSRP1, ST13, STAG1, STAU1, STAU2, STMN1, STT3A, STT3B, STX5, SUB1, SUGP2, SUPT16H, SURF6, SYNE1, TAF15, TAF2, TAF5L, TAF6L, TARS1, TATDN1, TBC1D10A, TBL2, TBL3, TCERG1, TCF25, TCOF1, TECR, TENT4B, TERF2, TERF2IP, TFAM, TGFB2, THAP11, THRAP3, THYN1, TIMM21, TJP1, TJP2, TK1, TMCC1, TMED10, TMEM214, TMEM33, TMEM41B, TMTC3, TNS1, TOMM70, TOP1, TOP1MT, TOP2A, TOP2B, TOR1AIP1, TPI1, TPM3, TPT1, TPX2, TRA2A, TRA2B, TRIM25, TRIM26, TRIM32, TRIO, TRIOBP, TRIP12, TRIP13, TRIP4, TRRAP, TSLIG2, TSLIG3A, TSLIG3B, TSPYL5, TSR1, TUBB2A, TUBB8, TXLNA, TXLNG, U2AF1, U2AF2, U2SURP, UBAP2L, UBE2E3, UBE2I, UBQLN2, UBQLN4, UBXN4, UFL1, UIMC1, UPF1, UPF2, UPF3A, UPF3B, UPP1, UQCRC1, UQCRC2, UQCRFS1, URB1, URB2, USP39, UTP18, UTP20, UTP23, UTP3, UTP4, UTRN, VAPA, VAPB, VASP, VEZF1, VIM, VRK2, WASL, WBP11, WDR12, WDR3, WDR36, WDR37, WDR48, WDR55, WDR74, XRCC1, XRCC6, YARS2, YBX1, YBX2, YBX3, YTHDF2, YWHAZ, ZC2HC1A, ZC3H11A, ZC3H15, ZC3H18, ZC3H7A, ZC3HAV1, ZFR, ZGPAT, ZMPSTE24, ZNF207, ZNF22, ZNF512, ZNF598, ZNF608, ZNF609, ZNF622, ZNF638, ZRANB2

Column: JCB_202009079_TableS1.xlsx-Sheet1-Gene
Caption: in G3BP1-induced granules compared with control, including 267 proteins enriched >10-fold relative to control (**Table S1**)  shows protein composition of G3BP1-induced lysate granules formed by increasing the G3BP1 concentration of U2OS cell lysate from one 10-cm plate by 20 μM  Click here for additional data file
Genes (405): ABCF1, ACOT13, ACOT9, ADAR, AHNAK, AHNAK2, AKR7A2, ALYREF, ANKRD17, ANP32B, APOBEC3A, APOBEC3B, APOBEC3C, ATP1B1, ATP5MK, ATP5PD, ATP5PO, ATXN2, BCAS2, BCLAF1, BRIX1, BTF3, BUB3, CAPRIN1, CCN1, CDC37, CDC5L, CDK1, CDK9, CELF1, CEP170, CHCHD1, CHLSN, CIRBP, CKAP5, CMPK1, CNBP, CNPY2, COX5B, CPSF7, CRABP2, CREBBP, CRYAB, CSNK1D, CTSB, CTSZ, CUX2, CYC1, CYCS, CYFIP1, CYFIP2, DAD1, DAZAP1, DDT, DDX1, DDX18, DDX19A, DDX21, DDX27, DDX47, DDX50, DECR1, DHCR7, DHRS2, DHX29, DHX30, DHX36, DHX9, DNAJA2, DNAJB1, DNAJB4, DNAJC13, DNAJC9, DNM1, DNM2, DOCK5, DTD1, DTYMK, EBNA1BP2, ECI2, EDIL3, EIF1, EIF1AX, EIF2S2, EIF4A3, EIF4B, EIF4E, EIF4G1, EIF4G2, EIF4H, EIF5B, ELAVL1, ELAVL2, ELOC, EP300, ERH, ETF1, ETFA, FAM120A, FAM50A, FBXO28, FEN1, FKBP2, FKBP3, FMR1, FXR1, FXR2, G3BP1, GCN1, GIGYF2, GLIPR2, GNA12, GSK3B, H1-0, H1-1, H1-10, H1-2, H1-4, H3C1, H4C1, HACD3, HDLBP, HNRNPA0, HNRNPA1, HNRNPA2B1, HNRNPA3, HNRNPAB, HNRNPC, HNRNPD, HNRNPDL, HNRNPF, HNRNPH1, HNRNPH3, HNRNPM, HNRNPUL1, HP1BP3, IDH2, IMPDH1, IQGAP3, IST1, ITGAV, KIF2C, KIF5A, KIF5C, KRTCAP2, LACTB, LBR, LUC7L, LUC7L2, LUZP1, LYAR, MAGED1, MARCKSL1, MATR3, MKI67, MLEC, MOGS, MORF4L1, MOV10, MRPL11, MRPL12, MRPL14, MRPL49, MRPL9, MRPS27, MRTO4, MSI2, MTERF4, MTHFD1, MVP, MYBBP1A, MYL12A, MYO1B, MYO1C, NAT10, NDRG3, NDUFA12, NELFE, NIFK, NIPSNAP1, NIPSNAP2, NOL6, NOLC1, NONO, NOP2, NPC2, NPM1, NSUN4, NSUN5, NUDT21, NUMA1, NUP153, NUP205, NUP214, NUP35, NUP54, NUP58, NUP88, NUP93, NUP98, NXF1, OARD1, P3H1, PA2G4, PAFAH2, PAXX, PCID2, PCNP, PDAP1, PFDN2, PGAM1, PGAM5, PGRMC2, PHF5A, PHF6, PLEC, PLOD1, POLR1D, PPA1, PPIB, PPIF, PPP1R12A, PPP2R2A, PPP3R1, PRDX3, PRDX5, PRDX6, PRKAR2A, PRKDC, PRKRA, PRPF19, PRRC2A, PRRC2B, PRRC2C, PSMB1, PSMB6, PSMD6, PTBP1, PTBP2, PTGES3, PUM1, PUM2, PYCR2, QKI, QPCTL, RAB14, RAB5B, RAB5C, RAB7A, RACK1, RAE1, RAI14, RANBP2, RAP1A, RAP1B, RBM14, RBM3, RBM34, RBM8A, RBMX, RCC1, RFC1, RGPD5, RPA2, RPA3, RPL10, RPL10A, RPL11, RPL12, RPL13, RPL13A, RPL15, RPL17, RPL18A, RPL19, RPL21, RPL22, RPL22L1, RPL23, RPL23A, RPL24, RPL26, RPL27, RPL29, RPL3, RPL30, RPL32, RPL34, RPL35A, RPL36, RPL37A, RPL38, RPL4, RPL5, RPL6, RPL7A, RPL8, RPL9, RPLP0, RPLP1, RPLP2, RPP30, RPP38, RPS10, RPS11, RPS12, RPS13, RPS14, RPS15, RPS15A, RPS16, RPS17, RPS19, RPS19BP1, RPS2, RPS20, RPS23, RPS24, RPS27, RPS3, RPS3A, RPS4X, RPS5, RPS6, RPS7, RPS8, RPS9, RTCB, RTRAF, RUVBL1, S100A13, SARS2, SEC24C, SELENOH, SF3B2, SF3B3, SF3B6, SFPQ, SH3BGRL, SKP1, SLC16A1, SLC25A3, SLC25A5, SLC25A6, SMCHD1, SNRPA, SNRPA1, SPTAN1, SRP14, SRPK1, SRPRB, SRSF1, SRSF2, SRSF3, SRSF4, SRSF5, SRSF6, SRSF7, SRSF9, SSBP1, SSR1, STAU2, SUMO1, SVIP, TAX1BP3, TBL2, TCOF1, TFB1M, THRAP3, TJP2, TMED9, TOP1, TRA2A, TRA2B, TRRAP, TSLIG2, TXNL1, U2AF1, UBAP2L, UBE2I, UBE2L3, UPF1, UQCR10, UQCRB, UQCRC2, VAMP3, VAMP7, VAPA, VAPB, VASP, VMA21, WARS2, WBP11, WDR82, WFS1, XRCC5, YBX1, YLPM1, YWHAG, ZC2HC1A, ZC3HAV1, ZFPL1, ZFR, ZNF346, ZRANB2
